Paper: PMC5112917
Gene lists read by software from the paper's tables and supplementary files (Rummagene). Names were converted to human gene symbols, whatever the organism studied; row order is not kept.

Column: pone.0165996.s001.xls-Master-State
Caption: All relevant data are within the paper and its Supporting Information File (**S1 Table**)  Werner SJ, Hobson KA, Van Wilgenburg SL, Fischer JW. Multi-isotopic (δ2H, δ13C, δ15N) feather isotopes for red-winged blackbirds associated with agro-ecosystems. Figshare 2016; https://dx.doi.org/10.6084/m9.figshare.3860772.(XLS)  Click here for additional data file
Genes (5): CASP4, MTR, AR, MCAT, NDP
